Paper: PMC8006316 (part 1 of 4)
Gene lists read by software from the paper's tables and supplementary files (Rummagene). Names were converted to human gene symbols, whatever the organism studied; row order is not kept.

Column: Table_2.xlsx-mock_x_orov_UP-NSG_ID
Caption: dysregulated by CHIKV and MAYV compared with OROV and ZIKV ( Figure 2B and **Table S2**)  All DEGs found in transcriptome for each virus  Click here for additional data file
Genes (1807): AAMDC, ABCA1, ABCB6, ABCD4, ABCF3, ABHD4, ABI3BP, ABT1, ABTB1, ACAA1, ACAD8, ACADS, ACD, ACOX2, ACP1, ACP6, ACTA2, ACTC1, ADA, ADAMTS1, ADAMTS15, ADM, ADM2, ADPRS, AFMID, AGGF1, AGK, AIFM1, AIMP2, AIP, AIRIM, AJUBA, AK4, AK6, AKNA, AKR1A1, AKR1B1, AKR1C3, ALDH1L2, ALDH7A1, ALDOC, ALG1, ALKBH2, ALKBH3, ALKBH7, AMIGO2, AMOTL2, AMZ2, ANAPC11, ANAPC16, ANG, ANGPTL3, ANKMY2, ANKRD1, ANKRD13A, ANKRD30B, ANKRD37, ANKZF1, ANLN, ANXA1, ANXA2, ANXA8L1, AP2M1, AP4B1, APIP, APOO, APRT, ARF4, ARG2, ARHGAP28, ARHGEF18, ARHGEF2, ARHGEF37, ARHGEF39, ARID3A, ARID4A, ARID5B, ARL2, ARL3, ARL4D, ARMCX5, ARMCX6, ARPC3, ARRDC4, ASB13, ASB8, ASF1B, ASH2L, ASL, ASNS, ASNSD1, ASTE1, ATAD2, ATF4, ATF7IP, ATG101, ATG4A, ATG4D, ATOSB, ATP5F1A, ATP5F1B, ATP5F1C, ATP5F1E, ATP5MC1, ATP5MF, ATP5MJ, ATP5MK, ATP5PB, ATP5PD, ATP5PF, ATP6V1D, ATP6V1E1, ATP6V1F, ATP6V1G1, ATPAF2, ATRAID, ATXN7L3, AUNIP, AURKAIP1, AXIN2, B3GALT2, B9D1, BAMBI, BANF1, BBIP1, BBS12, BEND5, BEX3, BEX4, BLID, BLOC1S1, BLVRB, BMF, BNC1, BNIP3, BOD1, BOLA1, BORCS8, BPNT1, BRCA1, BRMS1, BTF3L4, BTG1, BUB1, BUB1B, BUD13, BUD23, C14orf119, C17orf100, C18orf21, C19orf53, C1orf174, C5orf46, C8orf48, C8orf88, C9orf40, CACYBP, CALHM2, CALM2, CAMK1, CAP1, CARD19, CAT, CBLB, CBR1, CBS, CBX8, CBY1, CCDC120, CCDC142, CCDC167, CCDC174, CCDC190, CCDC22, CCDC28A, CCDC43, CCDC51, CCDC59, CCDC71, CCDC8, CCDC81, CCL28, CCN1, CCN2, CCNA2, CCNB2, CCNDBP1, CCNE1, CCNE2, CCNF, CCNG2, CCNH, CCNK, CCNQ, CCT3, CCT5, CCT7, CD55, CD63, CDC20, CDC23, CDC25A, CDC40, CDC42EP3, CDC45, CDC5L, CDC6, CDC7, CDCA5, CDH2, CDH6, CDIN1, CDK1, CDK4, CDK5RAP1, CDK8, CDKN1B, CDKN2AIP, CDKN2C, CDPF1, CEBPB, CEBPG, CEBPZOS, CENPA, CENPE, CENPF, CENPL, CENPM, CENPN, CENPQ, CENPU, CENPW, CENPX, CEP19, CEP290, CEP41, CEP55, CEP78, CEP85, CETN2, CETN3, CFAP20, CFAP20DC, CFAP298, CFAP36, CFDP1, CFL1, CGREF1, CHAC1, CHCHD1, CHCHD2, CHCHD4, CHCHD6, CHEK1, CHKB, CHRNA6, CHRNB3, CHTOP, CIAO2B, CIAO3, CIAPIN1, CIB1, CITED2, CKAP2L, CKS1B, CLK2, CLK4, CLP1, CLPP, CLPX, CLSPN, CLTCL1, CLU, CMAS, CMC2, CMKLR2, CNNM2, CNOT10, CNOT2, CNOT8, CNPY4, COA3, COA5, COA6, COA8, COG2, COG4, COIL, COL11A1, COMMD1, COMMD6, COMP, COPE, COPRS, COPS9, COPZ1, COPZ2, COQ5, CORO2B, COX14, COX17, COX5B, COX6A1, COX6C, COX7A1, COX7A2, COX7B, COX8A, COXFA4, COXFA4L2, CPAP, CPZ, CRABP2, CRBN, CREB3, CREB3L4, CRIPT, CRLF1, CROT, CSE1L, CSNK2A1, CSRP2, CSTF1, CSTF2, CTH, CTHRC1, CWC22, CXCR6, CXXC1, CYBA, CYC1, CYP2R1, CZIB, DAAM1, DAB2, DACT1, DAD1, DALRD3, DARS1, DBF4, DBI, DBP, DBR1, DCLRE1A, DCLRE1B, DCN, DCPS, DCTN2, DCTN3, DCTN6, DCTPP1, DCXR, DDB2, DDIT3, DDIT4, DDT, DDX1, DDX20, DDX39A, DDX41, DDX55, DEDD2, DEPP1, DFFB, DGCR6, DGUOK, DHRS1, DHX40, DHX9, DLAT, DMAC1, DMAC2, DMAP1, DNAJB11, DNAJB2, DNAJB5, DNAJC24, DNAJC28, DNAL4, DNALI1, DNASE2, DNPH1, DNTTIP1, DOLPP1, DORIP1, DPCD, DPH7, DPM3, DPYSL4, DRD1, DRG2, DSCC1, DSG2, DSP, DTD1, DTL, DTYMK, DUSP1, DUSP10, DUSP12, DYNC1I1, DYNC2I2, DYNC2LI1, DYNLL1, DYNLRB1, DYNLT1, DYRK1B, DYRK3, DYRK4, E2F1, E2F2, E2F5, E2F7, EAPP, EBLN2, EBNA1BP2, ECHDC1, ECI1, ECI2, EDDM13, EDF1, EDN1, EEF1E1, EFCAB11, EFCAB7, EFL1, EFNA3, EFNA4, EFNB1, EGLN2, EHD2, EID3, EIF1, EIF1AD, EIF2B3, EIF2B5, EIF2S2, EIF4A1, EIF4A3, EIF4E2, EIF4EBP1, EIPR1, ELP3, ELP4, ELP6, EME1, ENKD1, ENO1, ENO2, ENOSF1, ENOX2, EOLA1, EPC1, EPOP, EPRS1, ERBB3, ERCC6L, ERF, ERICH2, ERLEC1, ERVFRD-1, ERVK3-1, ESCO2, ESD, ETAA1, ETFB, ETFRF1, ETHE1, EVA1A, EXO1, EXOSC1, EXOSC10, EXOSC3, EXOSC8, EXOSC9, FAAP24, FABP5, FADD, FADS3, FAHD1, FAHD2A, FAHD2B, FAIM, FAM111B, FAM161B, FAM162A, FAM216A, FAM229B, FAM234B, FAM32A, FANCC, FANCD2, FANCE, FANCI, FASTKD3, FAXDC2, FBXO32, FBXO34, FBXO4, FBXO48, FBXO5, FCRLA, FEN1, FERMT1, FH, FHL2, FIGN, FIGNL1, FIS1, FKBP3, FKBP4, FKBPL, FNTA, FOS, FOXC1, FOXD1, FOXD2, FOXJ2, FRAT1, FRAT2, FRG1, FSAF1, FSTL3, FTH1, FUOM, FUT4, FZD2, FZD8, GABARAP, GABARAPL1, GABBR2, GADD45B, GADD45GIP1, GARS1, GAS1, GBE1, GCAT, GCLC, GDF6, GDI2, GEMIN2, GEMIN6, GEMIN7, GEMIN8, GEN1, GET3, GFUS, GGACT, GGCT, GID4, GINS1, GINS2, GINS3, GINS4, GLA, GLI1, GLO1, GLOD4, GLRX2, GLRX3, GLT8D1, GMNN, GMPPA, GMPPB, GNL2, GNL3, GOLGA2, GOLPH3L, GORAB, GPANK1, GPAT2, GPATCH11, GPATCH3, GPN3, GPR108, GPR146, GPT2, GPX4, GPX8, GRIA3, GSPT2, GSTA4, GSTM3, GSTO1, GSTP1, GSTZ1, GTF2A2, GTF2H1, GTF2H5, GTF3C6, GTPBP2, GTPBP8, GUCY1B1, H1-10, H1-2, H1-3, H1-4, H1-5, H2AC11, H2AC12, H2AC13, H2AC14, H2AC16, H2AC20, H2AC21, H2AC4, H2AC6, H2AC8, H2AX, H2AZ1, H2BC10, H2BC11, H2BC12, H2BC13, H2BC14, H2BC15, H2BC17, H2BC18, H2BC21, H2BC3, H2BC4, H2BC5, H2BC6, H2BC7, H2BC8, H2BC9, H3C1, H3C10, H3C11, H3C12, H3C13, H3C6, H3C7, H3C8, H4C1, H4C13, H4C16, H4C2, H4C3, H4C4, H4C5, H4C6, H4C8, H4C9, HACL1, HADH, HARS2, HASPIN, HAT1, HAUS1, HAUS2, HAUS3, HAUS4, HAUS8, HAX1, HDDC2, HDHD3, HDHD5, HELLS, HERPUD1, HES1, HEY2, HHIP, HIKESHI, HILPDA, HINFP, HINT2, HIRIP3, HJURP, HLA-A, HLA-C, HLTF, HLX, HM13, HMBS, HMGB2, HNRNPAB, HNRNPD, HNRNPDL, HNRNPH3, HNRNPK, HPF1, HRCT1, HSD17B10, HSF2, HSP90AA1, HSP90B1, HSPA14, HSPA5, HSPA9, HSPE1, HYOU1, ID1, ID2, ID3, ID4, IDH2, IDH3A, IDH3G, IER3, IER5L, IFI27L2, IFRD1, IFT172, IFT20, IFT22, IFT25, IFT27, IFT43, IFT57, IGFBP1, IGFBP3, IGSF6, IL20RB, IL21R, IMMP1L, IMP3, ING2, ING4, INKA1, INKA2, INSIG2, INTS13, INTS7, IQCB1, IRX3, ISCU, ISOC2, ISY1, ITGA4, ITGB1BP1, ITGB3BP, IVNS1ABP, JADE1, JAGN1, JMJD4, JMJD7-PLA2G4B, JOSD2, JPT1, JUN, KAT5, KBTBD3, KCNE4, KCNJ13, KCNJ8, KCTD1, KCTD16, KCTD21, KCTD6, KDELR3, KDM3A, KDM4A, KEAP1, KIAA1191, KIAA1586, KIF11, KIF18B, KIF22, KIF23, KIF24, KIF2C, KIFBP, KIFC1, KIT, KIZ, KLC4, KLF2, KLF5, KLF6, KLHDC2, KLHDC3, KLHL33, KMT5C, KNL1, KNSTRN, KRABD4, KRT10, KRT18, KRT7, KTI12, LAMTOR1, LAMTOR2, LAMTOR4, LANCL2, LARP6, LARP7, LCA5, LCMT2, LDHA, LENG1, LEO1, LHCGR, LIG1, LIN7B, LIPE, LIPH, LMAN2, LMBR1L, LMCD1, LMNB1, LMOD1, LOC102724023, LOC102724560, LOC102724594, LONP1, LRATD2, LRR1, LRRC1, LRRC23, LRRC27, LSM1, LSM2, LSM3, LSM5, LSM6, LSM7, LUC7L, LURAP1L, LY96, LYSMD4, MAB21L1, MACIR, MACROH2A1, MAD2L1, MAF1, MAGED1, MAGED2, MAGOH, MAGOHB, MALSU1, MAMDC2, MANBAL, MANF, MAP3K1, MAP3K7CL, MAPK7, MARS1, MATR3, MBD4, MBTD1, MCAT, MCEE, MCM2, MCM3, MCM4, MCM5, MCM6, MCM7, MCM8, MCMBP, MCOLN1, MCRS1, MCTS1, MDFI, MED10, MED11, MED8, MED9, MELK, MEPCE, MFAP3L, MFAP5, MFGE8, MGME1, MGMT, MGST3, MICOS13, MIDN, MIEF2, MIS18BP1, MKI67, MKNK2, MKS1, MMP12, MMP3, MMS22L, MMUT, MOB2, MOCS1, MOCS2, MOGS, MORF4L1, MORF4L2, MORN2, MORN4, MPC2, MPHOSPH10, MPHOSPH6, MPI, MPP2, MPV17L2, MRGBP, MRPL1, MRPL11, MRPL12, MRPL13, MRPL17, MRPL18, MRPL2, MRPL20, MRPL21, MRPL23, MRPL24, MRPL27, MRPL28, MRPL3, MRPL30, MRPL34, MRPL35, MRPL39, MRPL40, MRPL41, MRPL43, MRPL44, MRPL46, MRPL47, MRPL48, MRPL51, MRPL52, MRPL54, MRPL55, MRPL57, MRPL58, MRPL9, MRPS11, MRPS15, MRPS18A, MRPS18C, MRPS21, MRPS22, MRPS34, MRPS7, MRS2, MSANTD7, MSC, MSH2, MSH6, MSL2, MSRB1, MTARC2, MTHFD1, MTHFD2, MTIF3, MTLN, MTX1, MXD3, MYDGF, MYL12A, MYL6, NAALADL1, NAB2, NAE1, NAGK, NAIF1, NANS, NARS1, NASP, NAT1, NCAPD2, NCAPD3, NCAPG, NCAPH, NCAPH2, NDC80, NDE1, NDN, NDRG1, NDUFA1, NDUFA11, NDUFA12, NDUFA13, NDUFA2, NDUFA3, NDUFA6, NDUFA8, NDUFAF2, NDUFAF5, NDUFAF8, NDUFB1, NDUFB10, NDUFB11, NDUFB2, NDUFB3, NDUFB4, NDUFB6, NDUFB7, NDUFB8, NDUFC1, NDUFC2, NDUFS2, NDUFS4, NDUFS5, NDUFS6, NDUFS7, NDUFS8, NEDD8, NEK2, NEXN, NFIL3, NFKBIL1, NFU1, NGF, NHP2, NIBAN1, NIFK, NKAPD1, NLRP10, NLRP2, NME1, NME6, NMNAT2, NMRAL1, NNMT, NOAZFP, NOB1, NOL7, NOL8, NOP10, NPM3, NPRL2, NR1D1, NR2C1, NR2C2AP, NR2F2, NRCAM, NRDE2, NREP, NSL1, NSMCE1, NSMCE2, NSMCE4A, NT5C, NT5C3B, NTAQ1, NTF3, NTMT1, NUAK1, NUBP1, NUDT1, NUDT2, NUDT22, NUDT5, NUF2, NUP35, NUP37, NUP43, NUP85, NUP88, NUPR1, NUSAP1, NXT1, OARD1, OCIAD2, ODC1, OGFOD1, OLR1, OMG, ORC3, ORC6, ORMDL2, OSBPL6, OSBPL9, OSCP1, OSGEP, OSR1, OTUB1, OXSM, OXTR, P4HA1, P4HA2, PADI1, PAFAH2, PAICS, PANK4, PAPOLG, PAQR4, PARK7, PARL, PARP16, PARP2, PATZ1, PAXX, PBK, PCDH18, PCGF1, PCK2, PCNA, PCOLCE2, PDCD10, PDCL3, PDE6D, PDHB, PDIA3, PDIA4, PDIK1L, PDK1, PDK4, PDLIM2, PDLIM4, PDZD11, PELO, PET100, PEX11A, PFDN4, PFKM, PGF, PGK1, PGM1, PGM5, PGRMC2, PHB1, PHETA2, PHF13, PHF23, PHGDH, PHLDA3, PHPT1, PI16, PIF1, PIH1D1, PIH1D2, PIK3C3, PIM1, PIN1, PIN4, PIP4P1, PIR, PKMYT1, PLAC9, PLEKHA2, PLEKHF1, PLEKHG1, PLEKHJ1, PLEKHO1, PLIN2, PLK2, PLK4, PLOD2, PLPP7, PLRG1, PLXDC2, PMS2, PMVK, PNPLA4, POC1A, POC5, POGLUT2, POLA2, POLB, POLD1, POLD3, POLE3, POLE4, POLL, POLR1H, POLR2G, POLR2H, POLR2I, POLR3B, POLR3F, POMP, POP4, POP7, POSTN, POT1, PPCDC, PPCS, PPFIA4, PPFIBP2, PPIA, PPIB, PPIE, PPIH, PPIL1, PPME1, PPP1R3B, PPP1R3C, PPP1R3D, PPP1R7, PPP4C, PPP5C, PQBP1, PRADC1, PRAG1, PRC1, PRDX1, PRDX4, PRDX5, PREB, PRELID1, PRICKLE1, PRKAB1, PRKAG1, PRMT5, PRPF19, PRPF31, PRPF38B, PRPH2, PRPSAP2, PRR16, PRSS3, PSAT1, PSENEN, PSG4, PSMB1, PSMB3, PSMB4, PSMB5, PSMB6, PSMC1, PSMC2, PSMC3, PSMC4, PSMC5, PSMD10, PSMD13, PSMD14, PSMD4, PSMD7, PSMD8, PSMD9, PSMG1, PSPH, PSRC1, PSTK, PTDSS1, PTER, PTGR1, PTS, PTTG1, PUS3, PXDC1, PYCR2, PYROXD1, QNG1, QRSL1, RAB1A, RAB20, RAB32, RAB33A, RAB39B, RAB5IF, RABEPK, RABIF, RACGAP1, RAD17, RAD51, RAD51AP1, RAD51C, RAD54L, RAE1, RAMAC, RANBP1, RANGRF, RARS2, RASGEF1B, RASSF9, RBAK, RBBP9, RBIS, RBM41, RBM5, RBP1, RBX1, RCN3, RCOR2, RECQL, RELL1, RESF1, REXO2, RFC1, RFC2, RFC3, RFC4, RFXANK, RGS3, RHNO1, RHOB, RHOJ, RIBC2, RIDA, RIOK1, RIOK2, RMI1, RMND1, RNASEH2A, RNASEH2C, RND3, RNF10, RNF113A, RNF122, RNF14, RNF144B, RNF150, RNF167, RNF181, RNF20, RNF41, RNF5, RNF8, ROMO1, ROR1, RP9, RPA1, RPA2, RPA3, RPAIN, RPL17, RPL36A, RPL36AL, RPL39L, RPL41, RPP30, RPS6KB2, RPUSD2, RPUSD3, RRAGD, RRAS, RRM1, RRM2, RRP9, RSL24D1, RTCB, RTF2, RTKN, RTL1, RTN4IP1, RUNDC3B, RUVBL1, RUVBL2, RWDD2B, S100A10, S100A16, S100A3, S100A4, S100A6, SAC3D1, SACK1D, SAE1, SAP18, SARS1, SAXO6, SCHIP1, SCML2, SCRG1, SCRN2, SDHAF1, SDHAF4, SDHB, SEC61B, SEC61G, SELENOH, SELENOM, SELENOW, SEM1, SEMA4C, SERF2, SERPINA9, SERPINE1, SERPINE2, SERTAD3, SESN2, SETMAR, SF3B5, SF3B6, SFR1, SFRP4, SFXN4, SGF29, SGK1, SGO1, SH2D4A, SHMT1, SHMT2, SIAH2, SIRT1, SIX1, SIX2, SKA1, SKIC3, SKIC8, SKP2, SLC16A3, SLC1A4, SLC1A5, SLC22A15, SLC25A14, SLC25A20, SLC25A38, SLC27A3, SLC29A1, SLC2A1, SLC35F2, SLC37A4, SLC38A2, SLC38A5, SLC3A2, SLC4A1AP, SLC66A1, SLIRP, SLX9, SMAP2, SMC2, SMC3, SMC4, SMCO4, SMDT1, SMG7, SMG9, SMIM20, SMIM29, SMIM30, SMIM7, SMPDL3A, SMYD4, SNAI2, SNAPC2, SNAPIN, SNRNP25, SNRPB, SNRPB2, SNRPC, SNRPE, SNRPF, SNRPN, SNU13, SNW1, SNX24, SORBS2, SPACA9, SPARC, SPATA7, SPC24, SPC25, SPDL1, SPOP, SPSB2, SRD5A3, SRGN, SRI, SRPRB, SRRD, SRSF3, SRSF9, SSB, SSBP1, SSNA1, STAT1, STC2, STK16, STN1, STOML2, STX18, STX8, STYXL1, SUGP1, SUMO1, SUV39H1, SWI5, SYNE1, TAB1, TACC3, TACO1, TADA1, TADA2A, TAF1A, TAF5, TAF6L, TAF9, TAGLN, TALDO1, TARBP2, TARS1, TBC1D15, TBL2, TBX18, TCAF1, TCEAL9, TCEANC2, TCF19, TECR, TEDC1, TEDC2, TEF, TENM2, TENT5B, TERF1, TERF2IP, TEX30, TFAP2C, TFIP11, TFPT, TGDS, TGFB2, TGFBI, TGIF1, THAP1, THAP11, THAP3, THAP7, THEM4, THNSL1, THOC1, THOC3, THOC7, THUMPD2, THYN1, TIMM13, TIMM17B, TIMM21, TIMM44, TIMM8B, TIMP1, TMED1, TMED3, TMED9, TMEM101, TMEM102, TMEM121, TMEM128, TMEM134, TMEM141, TMEM14B, TMEM14C, TMEM167B, TMEM18, TMEM186, TMEM205, TMEM218, TMEM230, TMEM242, TMEM256, TMEM258, TMEM45A, TMEM86A, TMSB10, TMSB4X, TMX2, TNC, TNFRSF19, TNFRSF1A, TOM1L1, TOMM22, TOMM40L, TOMM5, TOP2A, TOPBP1, TPI1, TPM1, TPMT, TPRKB, TPX2, TRA2B, TRAIP, TRAPPC2L, TRAPPC3, TRAPPC4, TRAPPC6A, TRIAP1, TRIB3, TRIM11, TRIM27, TRIM46, TRIM65, TRIM68, TRIP13, TRIT1, TRMO, TRMU, TRNAU1AP, TRPA1, TSC22D3, TSEN15, TSLIG1, TSPAN2, TST, TTC8, TTC9C, TTF1, TTK, TUBA1A, TUBB2A, TUBB4B, TUBB6, TUBD1, TUBE1, TUBG1, TUBG2, TUBGCP4, TULP3, TUSC2, TWF2, TXN, TXNDC12, TXNDC17, TXNDC9, TXNIP, TXNL4A, TYMS, TYW2, UBC, UBE2A, UBE2C, UBE2M, UBE2S, UBE2T, UBL5, UBR7, UCHL3, UFC1, UGP2, ULBP1, ULBP2, UNC119, UNC119B, UNG, UQCC2, UQCC5, UQCR10, UQCR11, UQCRB, UQCRC1, UQCRH, UQCRQ, UROD, UROS, USB1, USP1, USP21, USP27X, USP28, USP30, UTP11, UTP18, VCAN, VDAC1, VDAC3, VIPAS39, VKORC1, VLDLR, VMP1, VPS28, VPS33B, VPS45, VPS72, WASHC3, WDCP, WDHD1, WDR18, WDR48, WDR53, WDR54, WDR76, WEE1, XKR8, XRCC2, XRCC3, XRCC6, XTBD1, YEATS4, YIF1A, YIPF1, YIPF2, YJU2B, YPEL2, ZBTB18, ZBTB24, ZBTB3, ZBTB48, ZC2HC1A, ZC4H2, ZCCHC17, ZCCHC9, ZCRB1, ZCWPW1, ZDHHC13, ZFP1, ZFP14, ZFP30, ZFP62, ZFP64, ZFP69, ZFP69B, ZFP82, ZFP90, ZFP92, ZFYVE1, ZFYVE19, ZIC1, ZIC2, ZIK1, ZKSCAN2, ZMAT5, ZNF133, ZNF135, ZNF155, ZNF16, ZNF174, ZNF180, ZNF181, ZNF182, ZNF184, ZNF2, ZNF202, ZNF205, ZNF212, ZNF217, ZNF221, ZNF222, ZNF226, ZNF227, ZNF230, ZNF232, ZNF235, ZNF248, ZNF256, ZNF266, ZNF274, ZNF280B, ZNF284, ZNF287, ZNF30, ZNF302, ZNF319, ZNF329, ZNF334, ZNF337, ZNF34, ZNF367, ZNF391, ZNF395, ZNF416, ZNF417, ZNF419, ZNF420, ZNF428, ZNF430, ZNF436, ZNF439, ZNF449, ZNF45, ZNF470, ZNF473, ZNF48, ZNF480, ZNF488, ZNF501, ZNF510, ZNF519, ZNF527, ZNF530, ZNF548, ZNF551, ZNF554, ZNF555, ZNF561, ZNF568, ZNF569, ZNF570, ZNF571, ZNF574, ZNF581, ZNF582, ZNF584, ZNF585B, ZNF595, ZNF606, ZNF607, ZNF615, ZNF619, ZNF624, ZNF658, ZNF667, ZNF674, ZNF681, ZNF684, ZNF688, ZNF689, ZNF69, ZNF691, ZNF699, ZNF7, ZNF71, ZNF737, ZNF74, ZNF740, ZNF749, ZNF76, ZNF771, ZNF772, ZNF775, ZNF776, ZNF786, ZNF790, ZNF792, ZNF829, ZNF84, ZNF85, ZNF879, ZNF93, ZNHIT1, ZNHIT3, ZNRD2, ZSCAN16, ZSCAN20, ZSCAN26, ZWINT

Column: Table_2.xlsx-mock_x_orov_UP-Gene_Name; Table_2.xlsx-mock_x_orov_UP-HGNC_SYMBOL
Caption: dysregulated by CHIKV and MAYV compared with OROV and ZIKV ( Figure 2B and **Table S2**)  All DEGs found in transcriptome for each virus  Click here for additional data file
Genes (1803): AAMDC, ABCA1, ABCB6, ABCD4, ABCF3, ABHD4, ABI3BP, ABT1, ABTB1, ACAA1, ACAD8, ACADS, ACD, ACOX2, ACP1, ACP6, ACTA2, ACTC1, ACTL10, ADA, ADAMTS1, ADAMTS15, ADM, ADM2, ADPRS, AFMID, AGGF1, AGK, AIFM1, AIMP2, AIP, AIRIM, AJUBA, AK4, AK6, AKNA, AKR1A1, AKR1B1, AKR1C3, ALDH1L2, ALDH7A1, ALDOC, ALG1, ALKBH2, ALKBH3, ALKBH7, AMIGO2, AMOTL2, AMZ2, ANAPC11, ANAPC16, ANG, ANGPTL3, ANKMY2, ANKRD1, ANKRD13A, ANKRD30B, ANKRD37, ANKZF1, ANLN, ANXA1, ANXA2, ANXA8L1, AP2M1, AP4B1, APIP, APOO, APRT, ARF4, ARG2, ARHGAP28, ARHGEF18, ARHGEF2, ARHGEF37, ARHGEF39, ARID3A, ARID4A, ARID5B, ARL2, ARL3, ARL4D, ARMCX5, ARMCX6, ARPC3, ARRDC4, ASB13, ASB8, ASF1B, ASH2L, ASL, ASNS, ASNSD1, ASTE1, ATAD2, ATF4, ATF7IP, ATG101, ATG4A, ATG4D, ATOSB, ATP5F1A, ATP5F1B, ATP5F1C, ATP5F1E, ATP5MC1, ATP5MF, ATP5MJ, ATP5MK, ATP5PB, ATP5PD, ATP5PF, ATP6V1D, ATP6V1E1, ATP6V1F, ATP6V1G1, ATPAF2, ATRAID, ATXN7L3, AUNIP, AURKAIP1, AXIN2, B3GALT2, B9D1, BAMBI, BANF1, BBIP1, BBS12, BEND5, BEX3, BEX4, BLID, BLOC1S1, BLVRB, BMF, BNC1, BNIP3, BOD1, BOLA1, BORCS8, BPNT1, BRCA1, BRMS1, BTF3L4, BTG1, BUB1, BUB1B, BUD13, BUD23, C14orf119, C17orf100, C18orf21, C19orf53, C1orf174, C5orf46, C8orf48, C8orf88, C9orf40, CACYBP, CALHM2, CALM2, CAMK1, CAP1, CARD19, CAT, CBLB, CBR1, CBS, CBX8, CBY1, CCDC120, CCDC142, CCDC167, CCDC174, CCDC190, CCDC22, CCDC28A, CCDC43, CCDC51, CCDC59, CCDC71, CCDC8, CCDC81, CCL28, CCN1, CCN2, CCNA2, CCNB2, CCNDBP1, CCNE1, CCNE2, CCNF, CCNG2, CCNH, CCNK, CCNQ, CCT3, CCT5, CCT7, CD55, CD63, CDC20, CDC23, CDC25A, CDC40, CDC42EP3, CDC45, CDC5L, CDC6, CDC7, CDCA5, CDH2, CDH6, CDIN1, CDK1, CDK4, CDK5RAP1, CDK8, CDKN1B, CDKN2AIP, CDKN2C, CDPF1, CEBPB, CEBPG, CEBPZOS, CENPA, CENPE, CENPF, CENPL, CENPM, CENPN, CENPQ, CENPU, CENPW, CENPX, CEP19, CEP290, CEP41, CEP55, CEP78, CEP85, CETN2, CETN3, CFAP20, CFAP20DC, CFAP298, CFAP36, CFDP1, CFL1, CGREF1, CHAC1, CHCHD1, CHCHD2, CHCHD4, CHCHD6, CHEK1, CHKB, CHRNA6, CHRNB3, CHTOP, CIAO2B, CIAO3, CIAPIN1, CIB1, CITED2, CKAP2L, CKS1B, CLK2, CLK4, CLP1, CLPP, CLPX, CLSPN, CLTCL1, CLU, CMAS, CMC2, CMKLR2, CNNM2, CNOT10, CNOT2, CNOT8, CNPY4, COA3, COA5, COA6, COA8, COG2, COG4, COIL, COL11A1, COMMD1, COMMD6, COMP, COPE, COPRS, COPS9, COPZ1, COPZ2, COQ5, CORO2B, COX14, COX17, COX5B, COX6A1, COX6C, COX7A1, COX7A2, COX7B, COX8A, COXFA4, COXFA4L2, CPAP, CPZ, CRABP2, CRBN, CREB3, CREB3L4, CRIPT, CRLF1, CROT, CSE1L, CSNK2A1, CSRP2, CSTF1, CSTF2, CTH, CTHRC1, CWC22, CXCR6, CXXC1, CYBA, CYC1, CYP2R1, CZIB, DAAM1, DAB2, DACT1, DAD1, DALRD3, DARS1, DBF4, DBI, DBP, DBR1, DCLRE1A, DCLRE1B, DCN, DCPS, DCTN2, DCTN3, DCTN6, DCTPP1, DCXR, DDB2, DDIT3, DDIT4, DDT, DDX1, DDX20, DDX39A, DDX41, DDX55, DEDD2, DEPP1, DFFB, DGCR6, DGUOK, DHRS1, DHX40, DHX9, DLAT, DMAC1, DMAC2, DMAP1, DNAJB11, DNAJB2, DNAJB5, DNAJC24, DNAJC28, DNAL4, DNALI1, DNASE2, DNPH1, DNTTIP1, DOLPP1, DORIP1, DPCD, DPH7, DPM3, DPYSL4, DRD1, DRG2, DSCC1, DSG2, DSP, DTD1, DTL, DTYMK, DUSP1, DUSP10, DUSP12, DYNC1I1, DYNC2I2, DYNC2LI1, DYNLL1, DYNLRB1, DYNLT1, DYRK1B, DYRK3, DYRK4, E2F1, E2F2, E2F5, E2F7, EAPP, EBLN2, EBNA1BP2, ECHDC1, ECI1, ECI2, EDDM13, EDF1, EDN1, EEF1E1, EFCAB11, EFCAB7, EFL1, EFNA3, EFNA4, EFNB1, EGLN2, EHD2, EID3, EIF1, EIF1AD, EIF2B3, EIF2B5, EIF2S2, EIF4A1, EIF4A3, EIF4E2, EIF4EBP1, EIPR1, ELP3, ELP4, ELP6, EME1, ENKD1, ENO1, ENO2, ENOSF1, ENOX2, EOLA1, EPC1, EPOP, EPRS1, ERBB3, ERCC6L, ERF, ERICH2, ERLEC1, ERVFRD-1, ERVK3-1, ESCO2, ESD, ETAA1, ETFB, ETFRF1, ETHE1, EVA1A, EXO1, EXOSC1, EXOSC10, EXOSC3, EXOSC8, EXOSC9, FAAP24, FABP5, FADD, FADS3, FAHD1, FAHD2A, FAHD2B, FAIM, FAM111B, FAM161B, FAM162A, FAM216A, FAM229B, FAM234B, FAM32A, FANCC, FANCD2, FANCE, FANCI, FASTKD3, FAXDC2, FBXO32, FBXO34, FBXO4, FBXO48, FBXO5, FCRLA, FEN1, FERMT1, FH, FHL2, FIGN, FIGNL1, FIS1, FKBP3, FKBP4, FKBPL, FNTA, FOS, FOXC1, FOXD1, FOXD2, FOXJ2, FRAT1, FRAT2, FRG1, FSAF1, FSTL3, FTH1, FUOM, FUT4, FZD2, FZD8, GABARAP, GABARAPL1, GABBR2, GADD45B, GADD45GIP1, GAS1, GBE1, GCAT, GCLC, GDF6, GDI2, GEMIN2, GEMIN6, GEMIN7, GEMIN8, GEN1, GET3, GFUS, GGACT, GGCT, GID4, GINS1, GINS2, GINS3, GINS4, GLA, GLI1, GLO1, GLOD4, GLRX2, GLRX3, GLT8D1, GMNN, GMPPA, GMPPB, GNL2, GNL3, GOLGA2, GOLPH3L, GORAB, GPANK1, GPAT2, GPATCH11, GPATCH3, GPN3, GPR108, GPR146, GPT2, GPX4, GPX8, GRIA3, GSPT2, GSTA4, GSTM3, GSTO1, GSTP1, GSTZ1, GTF2A2, GTF2H1, GTF2H5, GTF3C6, GTPBP2, GTPBP8, GUCY1B1, H1-10, H1-2, H1-3, H1-4, H1-5, H2AC11, H2AC12, H2AC13, H2AC14, H2AC16, H2AC20, H2AC21, H2AC4, H2AC6, H2AC8, H2AX, H2AZ1, H2BC11, H2BC12, H2BC13, H2BC14, H2BC15, H2BC17, H2BC18, H2BC21, H2BC3, H2BC5, H2BC9, H3C1, H3C10, H3C11, H3C12, H3C13, H3C2, H3C3, H3C6, H3C7, H3C8, H4C1, H4C13, H4C16, H4C2, H4C3, H4C4, H4C5, H4C6, H4C8, H4C9, HACL1, HADH, HARS2, HASPIN, HAT1, HAUS1, HAUS2, HAUS3, HAUS4, HAUS8, HAX1, HDDC2, HDHD3, HDHD5, HELLS, HERPUD1, HES1, HEY2, HHIP, HIKESHI, HILPDA, HINFP, HINT2, HIRIP3, HJURP, HLA-A, HLA-C, HLTF, HLX, HM13, HMBS, HMGB2, HNRNPAB, HNRNPD, HNRNPDL, HNRNPH3, HNRNPK, HPF1, HRCT1, HSD17B10, HSF2, HSP90AA1, HSP90B1, HSPA14, HSPA5, HSPA9, HSPE1, HYOU1, ID1, ID2, ID3, ID4, IDH2, IDH3A, IDH3G, IER3, IER5L, IFI27L2, IFRD1, IFT172, IFT20, IFT22, IFT25, IFT27, IFT43, IFT57, IGFBP1, IGFBP3, IGSF6, IL20RB, IL21R, IMMP1L, IMP3, ING2, ING4, INKA1, INKA2, INSIG2, INTS13, INTS7, IQCB1, IRX3, ISCU, ISOC2, ISY1, ITGA4, ITGB1BP1, ITGB3BP, IVNS1ABP, JADE1, JAGN1, JMJD4, JMJD7-PLA2G4B, JOSD2, JPT1, JUN, KAT5, KBTBD3, KCNE4, KCNJ13, KCNJ8, KCTD1, KCTD16, KCTD21, KCTD6, KDELR3, KDM3A, KDM4A, KEAP1, KIAA1191, KIAA1586, KIF11, KIF18B, KIF22, KIF23, KIF24, KIF2C, KIFBP, KIFC1, KIT, KIZ, KLC4, KLF2, KLF5, KLF6, KLHDC2, KLHDC3, KLHL33, KMT5C, KNL1, KNSTRN, KRABD4, KRT10, KRT18, KRT7, KTI12, LAMTOR1, LAMTOR2, LAMTOR4, LANCL2, LARP6, LARP7, LCA5, LCMT2, LDHA, LENG1, LEO1, LHCGR, LIG1, LIN7B, LIPE, LIPH, LMAN2, LMBR1L, LMCD1, LMNB1, LMOD1, LOC102724023, LOC102724594, LONP1, LRATD2, LRR1, LRRC1, LRRC23, LRRC27, LSM1, LSM2, LSM3, LSM5, LSM6, LSM7, LUC7L, LURAP1L, LY96, LYSMD4, MAB21L1, MACIR, MACROH2A1, MAD2L1, MAF1, MAGED1, MAGED2, MAGOH, MAGOHB, MALSU1, MAMDC2, MANBAL, MANF, MAP3K1, MAP3K7CL, MAPK7, MATR3, MBD4, MBTD1, MCAT, MCEE, MCM2, MCM3, MCM4, MCM5, MCM6, MCM7, MCM8, MCMBP, MCOLN1, MCRS1, MCTS1, MDFI, MED10, MED11, MED8, MED9, MELK, MEPCE, MFAP3L, MFAP5, MFGE8, MGME1, MGMT, MGST3, MICOS13, MIDN, MIEF2, MIS18BP1, MKI67, MKNK2, MKS1, MMP12, MMP3, MMS22L, MMUT, MOB2, MOCS1, MOCS2, MOGS, MORF4L1, MORF4L2, MORN2, MORN4, MPC2, MPHOSPH10, MPHOSPH6, MPI, MPP2, MPV17L2, MRGBP, MRPL1, MRPL11, MRPL12, MRPL13, MRPL17, MRPL18, MRPL2, MRPL20, MRPL21, MRPL23, MRPL24, MRPL27, MRPL28, MRPL3, MRPL30, MRPL34, MRPL35, MRPL39, MRPL40, MRPL41, MRPL43, MRPL44, MRPL46, MRPL47, MRPL48, MRPL51, MRPL52, MRPL54, MRPL55, MRPL57, MRPL58, MRPL9, MRPS11, MRPS15, MRPS18A, MRPS18C, MRPS21, MRPS22, MRPS34, MRPS7, MRS2, MSC, MSH2, MSH6, MSL2, MSRB1, MTARC2, MTHFD1, MTHFD2, MTIF3, MTLN, MTX1, MXD3, MYDGF, MYL12A, MYL6, NAALADL1, NAB2, NAE1, NAGK, NAIF1, NANS, NARS1, NASP, NAT1, NCAPD2, NCAPD3, NCAPG, NCAPH, NCAPH2, NDC80, NDE1, NDN, NDRG1, NDUFA1, NDUFA11, NDUFA12, NDUFA13, NDUFA2, NDUFA3, NDUFA6, NDUFA8, NDUFAF2, NDUFAF5, NDUFAF8, NDUFB1, NDUFB10, NDUFB11, NDUFB2, NDUFB3, NDUFB4, NDUFB6, NDUFB7, NDUFB8, NDUFC1, NDUFC2, NDUFS2, NDUFS4, NDUFS5, NDUFS6, NDUFS7, NDUFS8, NEDD8, NEK2, NEXN, NFIL3, NFKBIL1, NFU1, NGF, NHP2, NIBAN1, NIFK, NKAPD1, NLRP10, NLRP2, NME1, NME6, NMNAT2, NMRAL1, NNMT, NOAZFP, NOB1, NOL7, NOL8, NOP10, NPM3, NPRL2, NR1D1, NR2C1, NR2C2AP, NR2F2, NRCAM, NRDE2, NREP, NSL1, NSMCE1, NSMCE2, NSMCE4A, NT5C, NT5C3B, NTAQ1, NTF3, NTMT1, NUAK1, NUBP1, NUDT1, NUDT2, NUDT22, NUDT5, NUF2, NUP35, NUP37, NUP43, NUP85, NUP88, NUPR1, NUSAP1, NXT1, OARD1, OCIAD2, ODC1, OGFOD1, OLR1, OMG, ORC3, ORC6, ORMDL2, OSBPL6, OSBPL9, OSCP1, OSGEP, OSR1, OTUB1, OXSM, OXTR, P4HA1, P4HA2, PADI1, PAFAH2, PAICS, PANK4, PAPOLG, PAQR4, PARK7, PARL, PARP16, PARP2, PATZ1, PAXX, PBK, PCDH18, PCGF1, PCK2, PCNA, PCOLCE2, PDCD10, PDCL3, PDE6D, PDHB, PDIA3, PDIA4, PDIK1L, PDK1, PDK4, PDLIM2, PDLIM4, PDZD11, PELO, PET100, PEX11A, PFDN4, PFKM, PGF, PGK1, PGM1, PGM5, PGRMC2, PHB1, PHETA2, PHF13, PHF23, PHGDH, PHLDA3, PHPT1, PI16, PIF1, PIH1D1, PIH1D2, PIK3C3, PIM1, PIN1, PIN4, PIP4P1, PIR, PKMYT1, PLAC9, PLEKHA2, PLEKHF1, PLEKHG1, PLEKHJ1, PLEKHO1, PLIN2, PLK2, PLK4, PLOD2, PLPP7, PLRG1, PLXDC2, PMS2, PMVK, PNPLA4, POC1A, POC5, POGLUT2, POLA2, POLB, POLD1, POLD3, POLE3, POLE4, POLL, POLR1H, POLR2G, POLR2H, POLR2I, POLR3B, POLR3F, POMP, POP4, POP7, POSTN, POT1, PPCDC, PPCS, PPFIA4, PPFIBP2, PPIA, PPIB, PPIE, PPIH, PPIL1, PPME1, PPP1R3B, PPP1R3C, PPP1R3D, PPP1R7, PPP4C, PPP5C, PQBP1, PRADC1, PRAG1, PRC1, PRDX1, PRDX4, PRDX5, PREB, PRELID1, PRICKLE1, PRKAB1, PRKAG1, PRMT5, PRPF19, PRPF31, PRPF38B, PRPH2, PRPSAP2, PRR16, PRSS3, PSAT1, PSENEN, PSG4, PSMB1, PSMB3, PSMB4, PSMB5, PSMB6, PSMC1, PSMC2, PSMC3, PSMC4, PSMC5, PSMD10, PSMD13, PSMD14, PSMD4, PSMD7, PSMD8, PSMD9, PSMG1, PSPH, PSRC1, PSTK, PTDSS1, PTER, PTGR1, PTS, PTTG1, PUS3, PXDC1, PYCR2, PYROXD1, QNG1, QRSL1, RAB1A, RAB20, RAB32, RAB33A, RAB39B, RAB5IF, RABEPK, RABIF, RACGAP1, RAD17, RAD51, RAD51AP1, RAD51C, RAD54L, RAE1, RAMAC, RANBP1, RANGRF, RARS2, RASGEF1B, RASSF9, RBAK, RBBP9, RBIS, RBM41, RBM5, RBP1, RBX1, RCN3, RCOR2, RECQL, RELL1, RESF1, REXO2, RFC1, RFC2, RFC3, RFC4, RFXANK, RGS3, RHNO1, RHOB, RHOJ, RIBC2, RIDA, RIOK1, RIOK2, RMI1, RMND1, RNASEH2A, RNASEH2C, RND3, RNF10, RNF113A, RNF122, RNF14, RNF144B, RNF150, RNF167, RNF181, RNF20, RNF41, RNF5, RNF8, ROMO1, ROR1, RP9, RPA1, RPA2, RPA3, RPAIN, RPL17, RPL36A, RPL36AL, RPL39L, RPL41, RPP30, RPS6KB2, RPUSD2, RPUSD3, RRAGD, RRAS, RRM1, RRM2, RRP9, RSL24D1, RTCB, RTF2, RTKN, RTL1, RTN4IP1, RUNDC3B, RUVBL1, RUVBL2, RWDD2B, S100A10, S100A16, S100A3, S100A4, S100A6, SAC3D1, SACK1D, SAE1, SAP18, SAXO6, SCHIP1, SCML2, SCNM1, SCRG1, SCRN2, SDHAF1, SDHAF4, SDHB, SEC61B, SEC61G, SELENOH, SELENOM, SELENOW, SEM1, SEMA4C, SERF2, SERPINA9, SERPINE1, SERPINE2, SERTAD3, SESN2, SETMAR, SF3B5, SF3B6, SFR1, SFRP4, SFXN4, SGF29, SGK1, SGO1, SH2D4A, SHMT1, SHMT2, SIAH2, SIRT1, SIX1, SIX2, SKA1, SKIC3, SKIC8, SKP2, SLC16A3, SLC1A4, SLC1A5, SLC22A15, SLC25A14, SLC25A20, SLC25A38, SLC27A3, SLC29A1, SLC2A1, SLC35F2, SLC37A4, SLC38A2, SLC38A5, SLC3A2, SLC4A1AP, SLC66A1, SLIRP, SLX9, SMAP2, SMC2, SMC3, SMC4, SMCO4, SMDT1, SMG7, SMG9, SMIM20, SMIM29, SMIM30, SMIM7, SMPDL3A, SMYD4, SNAI2, SNAPC2, SNAPIN, SNRNP25, SNRPB, SNRPB2, SNRPC, SNRPE, SNRPF, SNRPN, SNU13, SNW1, SNX24, SORBS2, SPACA9, SPARC, SPATA7, SPC24, SPC25, SPDL1, SPOP, SPSB2, SRD5A3, SRGN, SRI, SRPRB, SRRD, SRSF3, SRSF9, SSB, SSBP1, SSNA1, STAT1, STC2, STK16, STN1, STOML2, STX18, STX8, STYXL1, SUGP1, SUMO1, SUV39H1, SWI5, SYNE1, TAB1, TACC3, TACO1, TADA1, TADA2A, TAF1A, TAF5, TAF6L, TAF9, TAGLN, TALDO1, TARBP2, TARS1, TAS2R14, TBC1D15, TBC1D7, TBL2, TBX18, TCAF1, TCEAL9, TCEANC2, TCF19, TECR, TEDC1, TEDC2, TEF, TENM2, TENT5B, TERF1, TERF2IP, TEX30, TFAP2C, TFIP11, TFPT, TGDS, TGFB2, TGFBI, TGIF1, THAP1, THAP11, THAP3, THAP7, THEM4, THNSL1, THOC1, THOC3, THOC7, THUMPD2, THYN1, TIMM13, TIMM17B, TIMM21, TIMM44, TIMM8B, TIMP1, TMED1, TMED3, TMED9, TMEM101, TMEM102, TMEM121, TMEM128, TMEM134, TMEM141, TMEM14B, TMEM14C, TMEM167B, TMEM18, TMEM186, TMEM205, TMEM218, TMEM230, TMEM242, TMEM256, TMEM258, TMEM45A, TMEM86A, TMSB10, TMSB4X, TMX2, TNC, TNFRSF19, TNFRSF1A, TOM1L1, TOMM22, TOMM40L, TOMM5, TOP2A, TOPBP1, TPI1, TPM1, TPMT, TPRKB, TPX2, TRA2B, TRAIP, TRAPPC2L, TRAPPC3, TRAPPC4, TRAPPC6A, TRIAP1, TRIB3, TRIM11, TRIM27, TRIM46, TRIM65, TRIM68, TRIP13, TRIT1, TRMO, TRMU, TRNAU1AP, TRPA1, TSC22D3, TSEN15, TSLIG1, TSPAN2, TST, TTC8, TTC9C, TTF1, TTK, TUBA1A, TUBB2A, TUBB4B, TUBB6, TUBD1, TUBE1, TUBG1, TUBG2, TUBGCP4, TULP3, TUSC2, TWF2, TXN, TXNDC12, TXNDC17, TXNDC9, TXNIP, TXNL4A, TYMS, TYW2, UBC, UBE2A, UBE2C, UBE2M, UBE2S, UBE2T, UBL5, UBR7, UCHL3, UFC1, UGP2, ULBP1, ULBP2, UNC119, UNC119B, UNG, UQCC2, UQCC5, UQCR10, UQCR11, UQCRB, UQCRC1, UQCRH, UQCRQ, UROD, UROS, USB1, USP1, USP21, USP27X, USP28, USP30, UTP11, UTP18, VCAN, VDAC1, VDAC3, VIPAS39, VKORC1, VLDLR, VMP1, VPS28, VPS33B, VPS45, VPS72, WASHC3, WDCP, WDHD1, WDR18, WDR48, WDR53, WDR54, WDR76, WEE1, XKR8, XRCC2, XRCC3, XRCC6, XTBD1, YEATS4, YIF1A, YIPF1, YIPF2, YJU2B, YPEL2, ZBTB18, ZBTB24, ZBTB3, ZBTB48, ZC2HC1A, ZC4H2, ZCCHC17, ZCCHC9, ZCRB1, ZCWPW1, ZDHHC13, ZFP1, ZFP14, ZFP30, ZFP62, ZFP64, ZFP69, ZFP69B, ZFP82, ZFP90, ZFP92, ZFYVE1, ZFYVE19, ZIC1, ZIC2, ZIK1, ZKSCAN2, ZMAT5, ZNF133, ZNF135, ZNF155, ZNF16, ZNF174, ZNF180, ZNF181, ZNF182, ZNF184, ZNF2, ZNF202, ZNF205, ZNF212, ZNF217, ZNF221, ZNF222, ZNF226, ZNF227, ZNF230, ZNF232, ZNF235, ZNF248, ZNF256, ZNF266, ZNF274, ZNF280B, ZNF284, ZNF287, ZNF30, ZNF302, ZNF319, ZNF329, ZNF334, ZNF337, ZNF34, ZNF367, ZNF391, ZNF395, ZNF416, ZNF417, ZNF419, ZNF420, ZNF428, ZNF430, ZNF436, ZNF439, ZNF449, ZNF45, ZNF470, ZNF473, ZNF48, ZNF480, ZNF488, ZNF501, ZNF510, ZNF519, ZNF527, ZNF530, ZNF548, ZNF551, ZNF554, ZNF555, ZNF561, ZNF568, ZNF569, ZNF570, ZNF571, ZNF574, ZNF581, ZNF582, ZNF584, ZNF585B, ZNF595, ZNF606, ZNF607, ZNF615, ZNF619, ZNF624, ZNF658, ZNF667, ZNF674, ZNF681, ZNF684, ZNF688, ZNF689, ZNF69, ZNF691, ZNF699, ZNF7, ZNF71, ZNF737, ZNF74, ZNF740, ZNF749, ZNF76, ZNF771, ZNF772, ZNF775, ZNF776, ZNF786, ZNF790, ZNF792, ZNF829, ZNF84, ZNF85, ZNF879, ZNF93, ZNHIT1, ZNHIT3, ZNRD2, ZSCAN16, ZSCAN20, ZSCAN26, ZWINT
